Paper: PMC8684646 (part 2 of 11)
Source: Rummagene, which extracts columns of genes from supplementary tables. Genes are given as human symbols even where the study used another organism, and not in the table's order.

Column: 13099_2021_474_MOESM3_ESM.xlsx-G_Gemmiger_HB-ID
Caption: the TWAS of 157 microbial traits were performed by FUSION. In presence/absence (P/A-HB) phenotype, 169**3**  Additional file 3: Table S3. TWAS results for gut microbiota in transverse colon
Genes (15): PYGL, PCSK4, TPRKB, FOLH1, IFI27L2, USP48, ADGRA3, CYP3A7, PLA2G6, NOM1, RPA2, NOXA1, PCNX2, FAXC, IL17RA

Column: 13099_2021_474_MOESM3_ESM.xlsx-G_Gemmiger_RNT-ID
Caption: the TWAS of 157 microbial traits were performed by FUSION. In presence/absence (P/A-HB) phenotype, 169**3**  Additional file 3: Table S3. TWAS results for gut microbiota in transverse colon
Genes (24): AHI1, USP22, NAT8, SYT10, DNAAF3, GOLGA6L10, SYS1, RABL2B, MSH2, ZNF234, PASK, RRP7A, SFXN2, SLFN12, APOBEC3C, WSCD2, HOXD1, EFNB3, GNG4, PLA2G2C, DZIP1L, FYCO1, BICDL2, ATP7B

Column: 13099_2021_474_MOESM3_ESM.xlsx-G_Hespellia_HB-ID
Caption: the TWAS of 157 microbial traits were performed by FUSION. In presence/absence (P/A-HB) phenotype, 169**3**  Additional file 3: Table S3. TWAS results for gut microbiota in transverse colon
Genes (21): SERGEF, SAMM50, LRRC56, USP39, PKD2L1, CNGA3, ALDH3B2, RAD52, SEC61A2, CCZ1, BHMT, ZC3H3, SIRT5, PKHD1L1, EFCAB12, DNAI7, PIGQ, RADIL, SIRPB2, NUCB1, RAMAC

Column: 13099_2021_474_MOESM3_ESM.xlsx-G_Hespellia_RNT-ID
Caption: the TWAS of 157 microbial traits were performed by FUSION. In presence/absence (P/A-HB) phenotype, 169**3**  Additional file 3: Table S3. TWAS results for gut microbiota in transverse colon
Genes (16): PAPSS1, ABCC10, RTN4, HELB, ISG15, RFX3, MMEL1, PSRC1, WDR45B, RPL26L1, MYO7A, STAB2, CHPF2, CC2D2A, NTN5, LIG3

Column: 13099_2021_474_MOESM3_ESM.xlsx-G_Holdemanella_HB-ID
Caption: the TWAS of 157 microbial traits were performed by FUSION. In presence/absence (P/A-HB) phenotype, 169**3**  Additional file 3: Table S3. TWAS results for gut microbiota in transverse colon
Genes (19): MXRA8, MTNAP1, PLA2G4E, AMDHD1, RPA3, C11orf21, SSBP4, GRID1, ZNF74, SPATA32, TTC14, SULT1C4, PLCB1, L3MBTL4, ADGRL1, ZNF593, HINT1, SLC47A1, TSPAN32

Column: 13099_2021_474_MOESM3_ESM.xlsx-G_Holdemanella_RNT-ID
Caption: the TWAS of 157 microbial traits were performed by FUSION. In presence/absence (P/A-HB) phenotype, 169**3**  Additional file 3: Table S3. TWAS results for gut microbiota in transverse colon
Genes (19): MPPE1, CASP5, TIMCC, ZNF717, TRPV3, INCENP, DBNL, TAS2R43, MCOLN2, MPRIP, CABLES2, ZFAND2B, RPRML, RTCB, UTP15, ROPN1, LRRC37A, MTHFS, PLEKHA1

Column: 13099_2021_474_MOESM3_ESM.xlsx-G_Intestinibacter_HB-ID
Caption: the TWAS of 157 microbial traits were performed by FUSION. In presence/absence (P/A-HB) phenotype, 169**3**  Additional file 3: Table S3. TWAS results for gut microbiota in transverse colon
Genes (14): HAPLN1, LEPROTL1, NUDT18, ANKK1, HDDC2, KHDRBS2, WRAP73, CHRM5, C5orf34, KCNK6, MDGA1, NAA60, FOXD4, OR2A7

Column: 13099_2021_474_MOESM3_ESM.xlsx-G_Intestinibacter_RNT-ID
Caption: the TWAS of 157 microbial traits were performed by FUSION. In presence/absence (P/A-HB) phenotype, 169**3**  Additional file 3: Table S3. TWAS results for gut microbiota in transverse colon
Genes (16): RPH3AL, NARF, FCGRT, OXA1L, TDRD6, CLTCL1, RCBTB1, CEACAM19, ZFP69, ALG1L2, ZNF19, SLC25A27, SLC39A2, KCNS3, HCLS1, GNG4

Column: 13099_2021_474_MOESM3_ESM.xlsx-G_Lactobacillus_HB-ID
Caption: the TWAS of 157 microbial traits were performed by FUSION. In presence/absence (P/A-HB) phenotype, 169**3**  Additional file 3: Table S3. TWAS results for gut microbiota in transverse colon
Genes (17): CLCN3, RDH5, LIAS, FAM53A, TFB1M, ARHGAP24, BORCS8, DOCK8, ZNF25, ZNF492, KLHL33, TLCD5, ITM2B, SMCO4, POLR1D, DNAAF3, RAD52

Column: 13099_2021_474_MOESM3_ESM.xlsx-G_Lactobacillus_RNT-ID
Caption: the TWAS of 157 microbial traits were performed by FUSION. In presence/absence (P/A-HB) phenotype, 169**3**  Additional file 3: Table S3. TWAS results for gut microbiota in transverse colon
Genes (11): POLE4, ARMS2, ITGAD, DCLK2, BEND3, ZNF180, GTF2H1, NTAQ1, MYCBPAP, MUTYH, TTC24

Column: 13099_2021_474_MOESM3_ESM.xlsx-G_Lactococcus_HB-ID
Caption: the TWAS of 157 microbial traits were performed by FUSION. In presence/absence (P/A-HB) phenotype, 169**3**  Additional file 3: Table S3. TWAS results for gut microbiota in transverse colon
Genes (21): WBP1, TTC32, C3orf38, CCDC66, AGTR1, POLR2C, GSK3B, ARL2, ROPN1, SHC2, ATAD3C, ZNF726, NMUR1, CYP2E1, FBXO41, STAB1, KNG1, NUP98, TRAP1, FADS2, SCIMP

Column: 13099_2021_474_MOESM3_ESM.xlsx-G_Lactococcus_RNT-ID
Caption: the TWAS of 157 microbial traits were performed by FUSION. In presence/absence (P/A-HB) phenotype, 169**3**  Additional file 3: Table S3. TWAS results for gut microbiota in transverse colon
Genes (13): ZNF837, MARCO, TNPO2, TBC1D3F, SIRPB2, ECI1, WDR97, PLCB2, SLC27A3, IRF5, ARHGEF11, PACC1, GCN1

Column: 13099_2021_474_MOESM3_ESM.xlsx-G_Methanobrevibacter_HB-ID
Caption: the TWAS of 157 microbial traits were performed by FUSION. In presence/absence (P/A-HB) phenotype, 169**3**  Additional file 3: Table S3. TWAS results for gut microbiota in transverse colon
Genes (20): SERPINE2, SLC16A6, C2orf72, GCN1, TRIM68, GREP1, SASH1, DNAH3, KLHDC4, IFT122, RARRES1, KIAA0040, LAMP5, RHOD, PDHB, TCIRG1, CALML6, HRAS, FAAP24, CYP3A7

Column: 13099_2021_474_MOESM3_ESM.xlsx-G_Methanobrevibacter_RNT-ID
Caption: the TWAS of 157 microbial traits were performed by FUSION. In presence/absence (P/A-HB) phenotype, 169**3**  Additional file 3: Table S3. TWAS results for gut microbiota in transverse colon
Genes (15): GOLGA6L10, BDH2, SHC2, ACOT1, MOB2, CYB5D1, SUSD1, MTHFD1, IL17RC, RFC4, DOCK8, GPATCH2L, ZNF738, NIT1, GPR35

Column: 13099_2021_474_MOESM3_ESM.xlsx-G_Odoribacter_HB-ID
Caption: the TWAS of 157 microbial traits were performed by FUSION. In presence/absence (P/A-HB) phenotype, 169**3**  Additional file 3: Table S3. TWAS results for gut microbiota in transverse colon
Genes (17): CENPH, PLA2G6, WNT11, ALOX5, LMTK1, GM2A, ANKRD24, CARD14, LCN8, EIF2S1, RNPEP, ZNF682, NKPD1, CDK7, CCDC7, SRR, DAP

Column: 13099_2021_474_MOESM3_ESM.xlsx-G_Odoribacter_RNT-ID
Caption: the TWAS of 157 microbial traits were performed by FUSION. In presence/absence (P/A-HB) phenotype, 169**3**  Additional file 3: Table S3. TWAS results for gut microbiota in transverse colon
Genes (16): LYZ, CFAP46, PCYOX1L, SASH1, GLMP, WDR18, CATSPERB, GPR19, DCPS, TOP3A, NUP50, HMGXB3, RAMAC, RSPH3, ZNF100, CHRNA1

Column: 13099_2021_474_MOESM3_ESM.xlsx-G_Oscillibacter_RNT-ID
Caption: the TWAS of 157 microbial traits were performed by FUSION. In presence/absence (P/A-HB) phenotype, 169**3**  Additional file 3: Table S3. TWAS results for gut microbiota in transverse colon
Genes (17): CPNE1, WNT11, PTER, SASH1, ATP6V1E1, CD14, AHI1, SAR1B, PLEKHA1, SNU13, LMCD1, DNHD1, UBXN2B, ANKRD13B, PAX8, CTIF, SYT2

Column: 13099_2021_474_MOESM3_ESM.xlsx-G_Parabacteroides_RNT-ID
Caption: the TWAS of 157 microbial traits were performed by FUSION. In presence/absence (P/A-HB) phenotype, 169**3**  Additional file 3: Table S3. TWAS results for gut microbiota in transverse colon
Genes (22): RASA3, LAIR2, NPIPB4, ZNF514, LBH, SLC27A3, FAIM, UQCRH, PRELID1, STAC3, TELO2, MIP, TREH, C1QTNF6, DCPS, PRP4K, DGCR6, PGAM1, ZNF454, HMGXB3, PON2, TMBIM1

Column: 13099_2021_474_MOESM3_ESM.xlsx-G_Paraprevotella_HB-ID
Caption: the TWAS of 157 microbial traits were performed by FUSION. In presence/absence (P/A-HB) phenotype, 169**3**  Additional file 3: Table S3. TWAS results for gut microbiota in transverse colon
Genes (19): NINJ1, KHNYN, SAMD3, TPO, TTLL2, RNF122, LRRC56, AIDA, TXNDC16, FAM149A, NRDC, ZNF135, ASB4, MAG, CENPH, OR2A7, WDR36, BSCL2, CYP1A1

Column: 13099_2021_474_MOESM3_ESM.xlsx-G_Parasutterella_HB-ID
Caption: the TWAS of 157 microbial traits were performed by FUSION. In presence/absence (P/A-HB) phenotype, 169**3**  Additional file 3: Table S3. TWAS results for gut microbiota in transverse colon
Genes (13): GTF2H5, HNMT, GCDH, PIP4K2A, FRMD1, PACC1, SEPTIN12, SULT1A2, ACP6, MFGE8, ARL17B, ZNF483, SLC35A5

Column: 13099_2021_474_MOESM3_ESM.xlsx-G_Parasutterella_RNT-ID
Caption: the TWAS of 157 microbial traits were performed by FUSION. In presence/absence (P/A-HB) phenotype, 169**3**  Additional file 3: Table S3. TWAS results for gut microbiota in transverse colon
Genes (24): FAM47E, F7, DIP2A, USP22, CCDC66, SLC47A1, POLE4, CREB1, GOLGA8H, CHRNA5, CCZ1B, GPR39, ARL2, TDRKH, GLS, PKP2, NUP35, RALA, TOX2, RPL10A, HTR1D, IMPA1, CDKL2, ST6GAL2

Column: 13099_2021_474_MOESM3_ESM.xlsx-G_Phascolarctobacterium_HB-ID
Caption: the TWAS of 157 microbial traits were performed by FUSION. In presence/absence (P/A-HB) phenotype, 169**3**  Additional file 3: Table S3. TWAS results for gut microbiota in transverse colon
Genes (18): FCHO2, CD276, COQ8B, AAMDC, CLEC4G, NHLRC3, C7, ALOX12, AP4M1, CFAP410, TIMM17A, SCAMP5, BICDL2, LYPD6B, SV2B, TRIM66, PPP1R1C, TIGD7

Column: 13099_2021_474_MOESM3_ESM.xlsx-G_Phascolarctobacterium_RNT-ID
Caption: the TWAS of 157 microbial traits were performed by FUSION. In presence/absence (P/A-HB) phenotype, 169**3**  Additional file 3: Table S3. TWAS results for gut microbiota in transverse colon
Genes (15): GPR108, SLC6A20, TSPAN33, ZNF454, ZNF302, NDUFA6, CARF, CAPN3, ME1, GNB3, CPNE1, POLR2E, HOXB2, PCYOX1, PSMD2

Column: 13099_2021_474_MOESM3_ESM.xlsx-G_Prevotella_HB-ID
Caption: the TWAS of 157 microbial traits were performed by FUSION. In presence/absence (P/A-HB) phenotype, 169**3**  Additional file 3: Table S3. TWAS results for gut microbiota in transverse colon
Genes (18): PSPH, HEPHL1, CDO1, PLA2G2C, B3GAT3, TMEM8B, CNIH4, SF3B2, FBXL17, MESP1, PTGR3, MUC3A, MSRB1, FBXL20, MSH4, DPY19L2, PLCD1, ECRG4

Column: 13099_2021_474_MOESM3_ESM.xlsx-G_Prevotella_RNT-ID
Caption: the TWAS of 157 microbial traits were performed by FUSION. In presence/absence (P/A-HB) phenotype, 169**3**  Additional file 3: Table S3. TWAS results for gut microbiota in transverse colon
Genes (14): OCEL1, DGCR6, GABRB3, CRACR2A, LMTK1, RNF122, ATF7IP2, DKKL1, EIF2AK4, NUP35, EEPD1, TMEM232, MUTYH, DDX52

Column: 13099_2021_474_MOESM3_ESM.xlsx-G_Roseburia_RNT-ID
Caption: the TWAS of 157 microbial traits were performed by FUSION. In presence/absence (P/A-HB) phenotype, 169**3**  Additional file 3: Table S3. TWAS results for gut microbiota in transverse colon
Genes (19): DECR2, UPF3A, RAD52, ZNF587, PDP1, FIGNL1, SASH1, LPIN3, C19orf44, TMED6, IL17RA, TRIM66, RIPK3, MAVS, CHMP3, RAPGEF6, LIMK1, AMDHD1, ZNF284

Column: 13099_2021_474_MOESM3_ESM.xlsx-G_Ruminococcus_HB-ID
Caption: the TWAS of 157 microbial traits were performed by FUSION. In presence/absence (P/A-HB) phenotype, 169**3**  Additional file 3: Table S3. TWAS results for gut microbiota in transverse colon
Genes (18): MRPL40, PLA2G2C, ACCS, CRIPT, RASA3, MTHFSD, STON1-GTF2A1L, SDCCAG8, LONP1, RAD9A, TAMM41, MYO18A, TMBIM1, GSDMD, SLC47A1, NIPA1, PIP4K2A, TVP23C

Column: 13099_2021_474_MOESM3_ESM.xlsx-G_Ruminococcus_RNT-ID
Caption: the TWAS of 157 microbial traits were performed by FUSION. In presence/absence (P/A-HB) phenotype, 169**3**  Additional file 3: Table S3. TWAS results for gut microbiota in transverse colon
Genes (15): MUC3A, DUSP14, SPECC1, DRC9, ENDOD1, ADGRE1, ANKRD24, C1orf174, GLI4, FOXJ3, AP3S1, SYCE1L, CPLX1, DCTN5, GSTM4

Column: 13099_2021_474_MOESM3_ESM.xlsx-G_Ruminococcus2_RNT-ID
Caption: the TWAS of 157 microbial traits were performed by FUSION. In presence/absence (P/A-HB) phenotype, 169**3**  Additional file 3: Table S3. TWAS results for gut microbiota in transverse colon
Genes (12): UTP25, SLC33A1, LIN7C, LRIT3, DGKQ, NME1, PSD4, ZNF213, EMILIN3, LRGUK, GSDMD, TUBGCP4

Column: 13099_2021_474_MOESM3_ESM.xlsx-G_Senegalimassilia_HB-ID
Caption: the TWAS of 157 microbial traits were performed by FUSION. In presence/absence (P/A-HB) phenotype, 169**3**  Additional file 3: Table S3. TWAS results for gut microbiota in transverse colon
Genes (10): SPATA32, CRIPTO, C3orf38, ZNF740, CPLANE2, RPS6KB2, RWDD2A, TIGD1, SF3B2, VPS11

Column: 13099_2021_474_MOESM3_ESM.xlsx-G_Senegalimassilia_RNT-ID
Caption: the TWAS of 157 microbial traits were performed by FUSION. In presence/absence (P/A-HB) phenotype, 169**3**  Additional file 3: Table S3. TWAS results for gut microbiota in transverse colon
Genes (13): ALDH3B2, MAN1B1, RDH5, TPO, GGNBP2, GIGYF1, SULT1C2, DUSP18, SLC25A41, MTR, PPP1R1C, TMEM176A, KCNJ2

Column: 13099_2021_474_MOESM3_ESM.xlsx-G_Sporobacter_HB-ID
Caption: the TWAS of 157 microbial traits were performed by FUSION. In presence/absence (P/A-HB) phenotype, 169**3**  Additional file 3: Table S3. TWAS results for gut microbiota in transverse colon
Genes (16): PPP1R13B, SETD9, PTER, BLTP1, TRIO, EIF2S1, ZNF133, BDH2, MMP17, USP6, PDE4C, ZNF248, LPIN3, NUDT12, DNAJB12, ACOX2

Column: 13099_2021_474_MOESM3_ESM.xlsx-G_Sporobacter_RNT-ID
Caption: the TWAS of 157 microbial traits were performed by FUSION. In presence/absence (P/A-HB) phenotype, 169**3**  Additional file 3: Table S3. TWAS results for gut microbiota in transverse colon
Genes (13): RSPO4, SLC39A10, RTN4, TMBIM1, HEMK2, TRMT61B, EPHX2, ZP3, CREG1, ZNF384, SNX11, RPH3AL, ARL2

Column: 13099_2021_474_MOESM3_ESM.xlsx-G_Streptococcus_HB-ID
Caption: the TWAS of 157 microbial traits were performed by FUSION. In presence/absence (P/A-HB) phenotype, 169**3**  Additional file 3: Table S3. TWAS results for gut microbiota in transverse colon
Genes (18): OSCAR, PEX11A, GPIHBP1, MYLK2, DNASE1, PLGLB1, KRT24, CYREN, ZNF337, LONP2, ZNF333, FRMD5, MAVS, CROCC, ZNF675, MDH2, IVD, ROPN1

Column: 13099_2021_474_MOESM3_ESM.xlsx-G_Streptococcus_RNT-ID
Caption: the TWAS of 157 microbial traits were performed by FUSION. In presence/absence (P/A-HB) phenotype, 169**3**  Additional file 3: Table S3. TWAS results for gut microbiota in transverse colon
Genes (14): RNF14, GP6, CLDN10, SIL1, LSG1, BSCL2, PEX11A, TMX4, TUBGCP4, RPF2, ZNF175, POLR2J3, NTPCR, LY86

Column: 13099_2021_474_MOESM3_ESM.xlsx-G_Subdoligranulum_HB-ID
Caption: the TWAS of 157 microbial traits were performed by FUSION. In presence/absence (P/A-HB) phenotype, 169**3**  Additional file 3: Table S3. TWAS results for gut microbiota in transverse colon
Genes (16): HMGXB3, ACOT4, SPATA25, FOXD4, IL11RA, EFR3A, POGLUT3, TOGARAM2, ACADM, DDX20, POLR1B, PAIP1, MUL1, MLPH, URB1, KRTCAP3

Column: 13099_2021_474_MOESM3_ESM.xlsx-G_Subdoligranulum_RNT-ID
Caption: the TWAS of 157 microbial traits were performed by FUSION. In presence/absence (P/A-HB) phenotype, 169**3**  Additional file 3: Table S3. TWAS results for gut microbiota in transverse colon
Genes (27): RPL10A, KLHL9, TDRD5, SEC14L6, STEAP2, TCTN2, TRMT10B, GNL2, LONP2, NUP98, NAIF1, CDC42SE1, AXIN1, MANBA, SPATA6L, ARHGAP24, TMEM176A, LHX4, FCGR2C, PACC1, SLC1A7, TSPYL5, USP48, PPID, TMBIM1, KCNIP3, MPHOSPH8

Column: 13099_2021_474_MOESM3_ESM.xlsx-G_Sutterella_RNT-ID
Caption: the TWAS of 157 microbial traits were performed by FUSION. In presence/absence (P/A-HB) phenotype, 169**3**  Additional file 3: Table S3. TWAS results for gut microbiota in transverse colon
Genes (11): DGCR2, CPLX1, GRIN2C, NBPF3, CCDC66, DMTN, TPCN2, CPSF2, NUDT14, EMP2, NEK11

Column: 13099_2021_474_MOESM3_ESM.xlsx-G_unclassified_C_Clostridia_HB-ID
Caption: the TWAS of 157 microbial traits were performed by FUSION. In presence/absence (P/A-HB) phenotype, 169**3**  Additional file 3: Table S3. TWAS results for gut microbiota in transverse colon
Genes (13): UPK3BL1, ZDHHC7, DNHD1, POLR2J2, CLDN8, GPR180, ZNF736, GPN3, WDR7, KCNQ2, KLRC2, KIF24, SIL1

Column: 13099_2021_474_MOESM3_ESM.xlsx-G_unclassified_C_Clostridia_RNT-ID
Caption: the TWAS of 157 microbial traits were performed by FUSION. In presence/absence (P/A-HB) phenotype, 169**3**  Additional file 3: Table S3. TWAS results for gut microbiota in transverse colon
Genes (18): TAC4, EFNA3, EIF2B3, SLC5A11, ALG1L2, SNX11, EEF1AKMT2, RHD, SV2B, VWC2, SH3YL1, KCTD15, CENPH, NDUFS7, TMED6, WHAMM, GREP1, CANX

Column: 13099_2021_474_MOESM3_ESM.xlsx-G_F_Coriobacteriaceae_RNT-ID
Caption: the TWAS of 157 microbial traits were performed by FUSION. In presence/absence (P/A-HB) phenotype, 169**3**  Additional file 3: Table S3. TWAS results for gut microbiota in transverse colon
Genes (17): TMEM150B, AGTR1, SLFN11, PCGF2, SMPD2, ZNF471, ECRG4, RIT1, CREB1, ATIC, ZNF234, GNL2, TAB1, ARF6, ZNF33A, MYO18A, STC1

Column: 13099_2021_474_MOESM3_ESM.xlsx-G_F_Erysipelotrichaceae_HB-ID
Caption: the TWAS of 157 microbial traits were performed by FUSION. In presence/absence (P/A-HB) phenotype, 169**3**  Additional file 3: Table S3. TWAS results for gut microbiota in transverse colon
Genes (12): SPC24, MX1, DNAJB12, TRIM58, STX2, EOGT, MAPK8, SULT1C4, LDLRAP1, ALOX15, SIL1, BROX

Column: 13099_2021_474_MOESM3_ESM.xlsx-G_F_Erysipelotrichaceae_RNT-ID
Caption: the TWAS of 157 microbial traits were performed by FUSION. In presence/absence (P/A-HB) phenotype, 169**3**  Additional file 3: Table S3. TWAS results for gut microbiota in transverse colon
Genes (17): ODF2, ZNF195, DRC9, RNF212, LRRC8B, OMA1, ARMH1, SAMM50, RPA1, QRICH2, NDUFS5, PKP2, MAPRE1, MPHOSPH8, AP3S1, SLC9A1, GNG4

Column: 13099_2021_474_MOESM3_ESM.xlsx-G_F_Lachnospiraceae_RNT-ID
Caption: the TWAS of 157 microbial traits were performed by FUSION. In presence/absence (P/A-HB) phenotype, 169**3**  Additional file 3: Table S3. TWAS results for gut microbiota in transverse colon
Genes (12): TELO2, TTC14, C4orf33, MFN1, GNB5, VPS36, SACK1F, UBAC1, TMEM204, NUDT7, PHF11, GOLGA8B

Column: 13099_2021_474_MOESM3_ESM.xlsx-G_F_Porphyromonadaceae_HB-ID
Caption: the TWAS of 157 microbial traits were performed by FUSION. In presence/absence (P/A-HB) phenotype, 169**3**  Additional file 3: Table S3. TWAS results for gut microbiota in transverse colon
Genes (17): SLC37A3, TRPV3, VWC2, CYP2B6, CPNE1, IMP4, RABL2B, HRAS, SLC47A1, SCO2, CDC42SE1, LGALS3, SIRT5, CYP3A7, IRF5, TMC4, CYP1A1

Column: 13099_2021_474_MOESM3_ESM.xlsx-G_F_Porphyromonadaceae_RNT-ID
Caption: the TWAS of 157 microbial traits were performed by FUSION. In presence/absence (P/A-HB) phenotype, 169**3**  Additional file 3: Table S3. TWAS results for gut microbiota in transverse colon
Genes (21): DNPH1, WDR31, GPR35, MERTK, IL6R, CCDC127, NAPRT, TMEM9, TTLL5, BEND3, NUP35, ABHD10, ZNF74, LPIN3, TBC1D32, SERPINE2, PINLYP, SEPTIN12, TIMCC, TMEM218, WDR5B

Column: 13099_2021_474_MOESM3_ESM.xlsx-G_F_Prevotellaceae_HB-ID
Caption: the TWAS of 157 microbial traits were performed by FUSION. In presence/absence (P/A-HB) phenotype, 169**3**  Additional file 3: Table S3. TWAS results for gut microbiota in transverse colon
Genes (14): IKBIP, CEP89, UBQLNL, TUBG2, MRC1, SMARCE1, PPP2R2D, CERS4, WBP11, RASAL1, SLC33A1, NDUFS7, ALPG, AAMDC

Column: 13099_2021_474_MOESM3_ESM.xlsx-G_F_Prevotellaceae_RNT-ID
Caption: the TWAS of 157 microbial traits were performed by FUSION. In presence/absence (P/A-HB) phenotype, 169**3**  Additional file 3: Table S3. TWAS results for gut microbiota in transverse colon
Genes (13): RPL10A, HSD17B1, NUTM2G, PIERCE2, SIL1, CCDC71L, NAT8, RALY, FIG4, DACT1, NPRL3, HSD17B11, AP3S1

Column: 13099_2021_474_MOESM3_ESM.xlsx-G_F_Rhodospirillaceae_HB-ID
Caption: the TWAS of 157 microbial traits were performed by FUSION. In presence/absence (P/A-HB) phenotype, 169**3**  Additional file 3: Table S3. TWAS results for gut microbiota in transverse colon
Genes (20): CWF19L2, TAS2R20, PSPH, GRHPR, PHOSPHO2, DTX2, SPG11, TMEM204, VPS36, RAB24, SFTPD, GPR19, SPMIP6, DOCK6, PAOX, GNB3, TMEM9, SLC35E2B, PLA2G4C, GIT2

Column: 13099_2021_474_MOESM3_ESM.xlsx-G_F_Rhodospirillaceae_RNT-ID
Caption: the TWAS of 157 microbial traits were performed by FUSION. In presence/absence (P/A-HB) phenotype, 169**3**  Additional file 3: Table S3. TWAS results for gut microbiota in transverse colon
Genes (16): SLC35E2B, ATAD3B, PKD1L2, MRPL28, PRR12, YES1, ZNF571, TMEM129, DTX2, PDP1, FBLL1, NKAIN4, ACOT1, RAC1, BRI3, ESYT2

Column: 13099_2021_474_MOESM3_ESM.xlsx-G_F_Ruminococcaceae_RNT-ID
Caption: the TWAS of 157 microbial traits were performed by FUSION. In presence/absence (P/A-HB) phenotype, 169**3**  Additional file 3: Table S3. TWAS results for gut microbiota in transverse colon
Genes (15): PAX8, NUP133, ANKRD13B, RABL2B, BCR, CCDC88B, ZNF454, HRAS, LYPD6B, LIG1, WWOX, AHI1, CRACR2A, CHST3, RSPO4

Column: 13099_2021_474_MOESM3_ESM.xlsx-G_unclassified_K_Bacteria_HB-ID
Caption: the TWAS of 157 microbial traits were performed by FUSION. In presence/absence (P/A-HB) phenotype, 169**3**  Additional file 3: Table S3. TWAS results for gut microbiota in transverse colon
Genes (13): EXOC3, RHOD, ALDH3B2, LPIN3, MMEL1, PRDM5, DSCC1, SYN2, CPAP, WWOX, SNRNP25, DDX17, HSDL2

Column: 13099_2021_474_MOESM3_ESM.xlsx-G_unclassified_K_Bacteria_RNT-ID
Caption: the TWAS of 157 microbial traits were performed by FUSION. In presence/absence (P/A-HB) phenotype, 169**3**  Additional file 3: Table S3. TWAS results for gut microbiota in transverse colon
Genes (15): CEP44, IGSF9B, USP10, CHURC1, MED15, NEK11, DBH, GJB5, SARDH, OGFRL1, RABL2B, SH3GLB2, LAMP5, RDM1, LYRM4

Column: 13099_2021_474_MOESM3_ESM.xlsx-G_O_Bacteroidales_HB-ID
Caption: the TWAS of 157 microbial traits were performed by FUSION. In presence/absence (P/A-HB) phenotype, 169**3**  Additional file 3: Table S3. TWAS results for gut microbiota in transverse colon
Genes (18): SLC35E2B, POM121, RASA4B, PMEL, SIL1, TIPIN, CYP3A7, SRGAP2C, USP10, P2RX1, EIF4B, TMEM9, NUP62, NDUFV3, METTL16, FMO4, INVS, WDR81

Column: 13099_2021_474_MOESM3_ESM.xlsx-G_O_Bacteroidales_RNT-ID
Caption: the TWAS of 157 microbial traits were performed by FUSION. In presence/absence (P/A-HB) phenotype, 169**3**  Additional file 3: Table S3. TWAS results for gut microbiota in transverse colon
Genes (16): CNGA3, MFSD11, TTC4, BPI, MTFR1L, TMEM229B, IL18R1, MFN2, SIGLEC12, RAB38, TRIM2, DDRGK1, HS3ST6, AKAP11, IFRD1, C2orf72

Column: 13099_2021_474_MOESM3_ESM.xlsx-G_O_Clostridiales_RNT-ID
Caption: the TWAS of 157 microbial traits were performed by FUSION. In presence/absence (P/A-HB) phenotype, 169**3**  Additional file 3: Table S3. TWAS results for gut microbiota in transverse colon
Genes (19): LIG1, PDHX, SLC22A31, CYP3A7, RTCA, LPIN3, NDUFV3, BARX1, WWOX, CNOT6L, RABL2B, CHST3, KLHL9, GAA, AHI1, MAPK9, SASS6, GALNT17, RSPO4

Column: 13099_2021_474_MOESM3_ESM.xlsx-G_P_Bacteroidetes_HB-ID
Caption: the TWAS of 157 microbial traits were performed by FUSION. In presence/absence (P/A-HB) phenotype, 169**3**  Additional file 3: Table S3. TWAS results for gut microbiota in transverse colon
Genes (13): CALB2, TTC6, PLGRKT, NUDT14, CYP3A7, SBSPON, MED24, MTHFSD, CLIC6, AKAP6, OR2A7, AP3S1, NDUFA6

Column: 13099_2021_474_MOESM3_ESM.xlsx-G_P_Bacteroidetes_RNT-ID
Caption: the TWAS of 157 microbial traits were performed by FUSION. In presence/absence (P/A-HB) phenotype, 169**3**  Additional file 3: Table S3. TWAS results for gut microbiota in transverse colon
Genes (12): ZNF177, TMEM143, TSEN15, ATP6V1E1, CFAP70, ZNF559, AP3D1, ZP3, CD2BP2, TAS2R4, KLHL9, ZNF33A

Column: 13099_2021_474_MOESM3_ESM.xlsx-G_P_Firmicutes_HB-ID
Caption: the TWAS of 157 microbial traits were performed by FUSION. In presence/absence (P/A-HB) phenotype, 169**3**  Additional file 3: Table S3. TWAS results for gut microbiota in transverse colon
Genes (15): PWP1, RASA4, OXCT2, SNRNP25, SIGLEC14, PIP5KL1, LPIN3, CYP2C8, UCP2, LYNX1, SPECC1, TAGLN2, MMP17, COL23A1, CCDC154

Column: 13099_2021_474_MOESM3_ESM.xlsx-G_P_Firmicutes_RNT-ID
Caption: the TWAS of 157 microbial traits were performed by FUSION. In presence/absence (P/A-HB) phenotype, 169**3**  Additional file 3: Table S3. TWAS results for gut microbiota in transverse colon
Genes (17): LIG1, SLC9A8, MED15, GRHPR, WDR45B, PPDPF, SLC39A10, SASH1, NPHP4, ATG4B, HCLS1, DRC9, THNSL2, ERN2, GFM1, DMBT1, MRPL40

Column: 13099_2021_474_MOESM3_ESM.xlsx-G_P_Proteobacteria_HB-ID
Caption: the TWAS of 157 microbial traits were performed by FUSION. In presence/absence (P/A-HB) phenotype, 169**3**  Additional file 3: Table S3. TWAS results for gut microbiota in transverse colon
Genes (20): TRMT9B, UBXN2A, ZNF492, MPHOSPH8, SFTPD, MAP1LC3B, ZNF600, CAMKMT, PCDHA10, SLC22A31, VMO1, ITPRIP, ATG4B, CYP3A7, ZNF519, UGT3A2, ECHDC3, BTBD6, POM121, NHLRC3

Column: 13099_2021_474_MOESM3_ESM.xlsx-G_P_Proteobacteria_RNT-ID
Caption: the TWAS of 157 microbial traits were performed by FUSION. In presence/absence (P/A-HB) phenotype, 169**3**  Additional file 3: Table S3. TWAS results for gut microbiota in transverse colon
Genes (16): MAP2K1, TMEM150B, TSSK4, EMC1, PDIA2, OSCAR, ARIH2, RPS9, ETAA1, SLC47A1, DPP3, IL18R1, NELFB, HINT1, TTC32, AKR1C1

Column: 13099_2021_474_MOESM3_ESM.xlsx-G_Veillonella_HB-ID
Caption: the TWAS of 157 microbial traits were performed by FUSION. In presence/absence (P/A-HB) phenotype, 169**3**  Additional file 3: Table S3. TWAS results for gut microbiota in transverse colon
Genes (20): RABGEF1, NSUN6, ABRACL, TMEM150B, SIRPB2, YIF1B, PHACTR2, TGFBRAP1, TTC39B, KNDC1, RASA4, MMP17, GLRX5, MKRN2, NPEPL1, CSNK1G2, LONP2, STN1, CTSS, CACNB4

Column: 13099_2021_474_MOESM3_ESM.xlsx-G_Veillonella_RNT-ID
Caption: the TWAS of 157 microbial traits were performed by FUSION. In presence/absence (P/A-HB) phenotype, 169**3**  Additional file 3: Table S3. TWAS results for gut microbiota in transverse colon
Genes (12): RNASEH2B, AP3M1, A4GNT, CYFIP2, KIFC2, MAN2B2, DZIP1L, DBH, PGGT1B, PKD1L2, AGAP9, LRRC7

Column: 13099_2021_474_MOESM3_ESM.xlsx-G_Victivallis_HB-ID
Caption: the TWAS of 157 microbial traits were performed by FUSION. In presence/absence (P/A-HB) phenotype, 169**3**  Additional file 3: Table S3. TWAS results for gut microbiota in transverse colon
Genes (16): ZNF713, UBXN2B, LRRC27, POU2AF2, MRPL28, RPS3, CASP5, ZDHHC4, MCM9, GPIHBP1, YEATS4, STYXL1, TLCD3A, ARHGAP19, GLYCTK, LIME1

Column: 13099_2021_474_MOESM3_ESM.xlsx-G_Victivallis_RNT-ID
Caption: the TWAS of 157 microbial traits were performed by FUSION. In presence/absence (P/A-HB) phenotype, 169**3**  Additional file 3: Table S3. TWAS results for gut microbiota in transverse colon
Genes (17): ZNF529, RNF112, BRD9, PDZK1, TPCN2, ARHGDIG, RETREG1, BHMT2, ATP1A2, PON3, MRC1, KIAA1586, FBXL22, KLHL12, CYP3A7, FRMD1, EFCAB6

Column: 13099_2021_474_MOESM3_ESM.xlsx-O_Bacteroidales_RNT-ID
Caption: the TWAS of 157 microbial traits were performed by FUSION. In presence/absence (P/A-HB) phenotype, 169**3**  Additional file 3: Table S3. TWAS results for gut microbiota in transverse colon
Genes (19): LYZ, IFI27L2, IQGAP1, TTLL9, TMEM204, NELFB, GOLGA8B, ALG1L2, TXNDC15, GABRB3, DNPH1, ALOX5, KCNQ2, HPS3, SLC5A11, PSMD2, CCDC127, RPL14, CASP4

Column: 13099_2021_474_MOESM3_ESM.xlsx-O_Burkholderiales_RNT-ID
Caption: the TWAS of 157 microbial traits were performed by FUSION. In presence/absence (P/A-HB) phenotype, 169**3**  Additional file 3: Table S3. TWAS results for gut microbiota in transverse colon
Genes (13): DMTN, TPCN2, CYP3A7, SLC25A16, SLC36A1, ALG1L2, ZNF491, ZC3H3, CHEK1, B3GNT9, APOBEC3G, GBP7, CDO1

Column: 13099_2021_474_MOESM3_ESM.xlsx-O_Clostridiales_RNT-ID
Caption: the TWAS of 157 microbial traits were performed by FUSION. In presence/absence (P/A-HB) phenotype, 169**3**  Additional file 3: Table S3. TWAS results for gut microbiota in transverse colon
Genes (14): ALG1L2, POLM, SELENOW, ASTE1, GOLGA8B, SCAMP1, PMFBP1, TMEM204, PSMD2, ZNF443, NUP54, OTOGL, NEK11, CNOT6L

Column: 13099_2021_474_MOESM3_ESM.xlsx-O_Lactobacillales_HB-ID
Caption: the TWAS of 157 microbial traits were performed by FUSION. In presence/absence (P/A-HB) phenotype, 169**3**  Additional file 3: Table S3. TWAS results for gut microbiota in transverse colon
Genes (19): MFSD2A, APRT, TOMM34, TMEM116, GLIPR1L1, SLC9A1, GGA3, ZNF675, PLEKHA1, LCMT2, LONP2, PPP2R1B, SHQ1, PPM1M, CDKL2, SYN2, SULT1A2, IVD, SLC22A1
